Paper: PMC11391073
Gene lists read by software from the paper's tables and supplementary files (Rummagene). Names were converted to human gene symbols, whatever the organism studied; row order is not kept.

Column: 41467_2024_52385_MOESM1_ESM.pdf-20-H22
Genes (5): C3, C2, C5, C6, C4A
